Gene lists read by software from the paper's tables and supplementary files (Rummagene). Names were converted to human gene symbols, whatever the organism studied; row order is not kept.

Genes (382): MEX3C WDR26 PPARA NR2E1 BCL2 H3C6 HGF ELAVL1 DDX3Y POLR2J2 THRAP3 PAG1 DDX39B ZFP82 EPB42 RAP1GAP SON MAPDA SOX2 ANKRD49 GATM MBD2 GLIS3 GFPT2 CD63 TMEM218 MSI2 YBX2 RASSF8 ADH5 SLC66A2 CAPN8 SELENOK AGK RAMP1 NUDT5 NFKBIA CYB5R3 E2F6 FAM131A BCL2A1 MT1H ZNF618 NUP205 MLYCD NHLRC2 S100PBP CCDC85C NAB2 ZNF562 HAUS1 LPIN1 PPP1R3B TFEC RESF1 SEC22B CA8 NOTCH2 RRAGC ANKRD24 EIF1 FXR1 GKAP1 AQP4 ACBD7 ERLIN1 KLHL23 UXT SMAP2 REV1 GEM ETS2 ATP6V0E1 CNTNAP2 KDSR CORT ZNF613 RBM7 PAICS PPM1D RHBDD1 ARMC3 TOR1AIP2 NEBL LGR4 DTWD1 WEE1 INPPL1 SCN9A CHSY1 DDAH2 R3HDM2 SEMA6C PON2 C5orf58 GOLGA2 C1orf56 SIRT1 MAP1LC3A CDKAL1 INTS12 RFX4 FZD1 CFAP96 EYA2 KIAA2013 SLC41A1 CAPN2 PDGFC PRKD3 LYSMD3 CALM3 GOSR2 NUDT9 PRPF38B BDH2 BICD2 UBTD2 RRP8 SNRPG AGFG2 PTPN13 SETDB2 PHAX BACH1 PTPN21 IRF2BP2 MTHFS RBM17 ERCC4 STAU2 PGP MED10 SASH1 PPME1 RUFY1 TAF12 DCLRE1C EMP3 YPEL4 MPLKIP KIAA0319L BTNL8 GNAZ TWSG1 GCC1 NOL6 QSER1 MRPL2 ARID2 NECTIN2 DEK PPP1CC HADH NTRK2 NDP KLHL1 DERL2 FOXO1 EZR RAB23 ZBTB8A POP5 H3C1 DIAPH2 DDIT4L PPP1R37 ABHD16B C8orf76 EIF4G3 RAB32 NEDD8 H3-3A YIPF6 ZFYVE26 MCUR1 LYAR PGM2 ZDHHC2 FZD7 TTC19 ZC3H12C ZNF438 DERL1 PTAR1 KSR1 PBRM1 CAPRIN1 HEATR5A CD59 FAM219A GLS ZNF2 CTNNB1 ST3GAL3 HEPH SYNC LAPTM4A CBFB REPIN1 GTF3C6 SLC27A1 APBB3 FUT4 PSAT1 NXT1 NFE2L2 HBQ1 DOCK7 NETO1 LIN7B DHRS4 SAP130 HR CACNG3 HNRNPF MCMBP MARCHF5 SSC4D NSL1 FAM168A TPD52L1 SLC46A1 PDE4DIP ZNF713 PCNX3 RPL7A DIRAS1 PLAGL2 SULT1A4 ARL6IP6 SOAT1 SCAF11 RGS4 PEX12 NANOS1 DDX42 EGFR ARHGEF11 LHFPL2 SLITRK1 SULT1A2 PHF10 RPS29 SOWAHC ELP4 SYNCRIP ZNF480 XPNPEP3 ALDH2 RSRP1 MTHFD2 TMT1A PAX4 LCA5 ALDH1B1 SLC25A48 SPRYD4 VMA21 FNDC3B CYBRD1 EIF3J HPS3 CREBBP SNX31 PHPT1 NEDD4 AHCYL2 METTL18 IKZF5 NOL4L SBF2 GNA13 ITPRIPL2 RNF138 MAP3K9 TMEM47 GBP6 PDGFRL RIT1 ANO6 MMS22L CKS1B SCN3A NRN1 FZD8 ARHGEF26 ELMO1 ANAPC16 KPNA6 NSMCE4A THAP2 IQUB ZFP36L1 WAPL OPHN1 FANCF MAB21L1 ABTB1 ABL2 MBD5 TADA2B CASP7 USPL1 NEURL3 ZBED8 RNF139 CKMT1B PDIA6 PEPD LAMP2 SMOX SNX11 TMEM43 HBP1 ZNF616 PLPP1 DEF8 NECAB3 ADGRA3 SLC35F2 YAP1 ATP1A2 ITGAV GNAI3 KRT10 TMED5 RPH3A PCNA RP2 CDH23 SEC24B DYNLT1 CLEC5A AEN SFRP2 PEX5L NTNG1 SYS1 AMMECR1L FKBP7 MAPRE1 AFG2B ZFAND6 NF1 UBALD2 RNPS1 CD58 LRMDA RPSA NUFIP2 SLC1A3 BMPR1A PSPH CSNK2A1 ACSS3 MID1 ZC2HC1C ADD2 RAB13 ITGB8 HDLBP OSGIN2 COPZ1 FAM117A TRAPPC1 NUP88 MYC GOLM2 CRY2 F7 PHF21A NUCB2 VPS37C ENAH PARD3 CHMP7 PARP1 GPCPD1 SENP6 RAPH1 RPL13
Column: pgen.1002794.s003.xlsx-Sheet1-Gene_symbol_Expressed_sequence
Caption: are displayed in Figure 1 and all the FDR significant probes are presented in **Table S2**  Agilent microarray FDR-significant probes. 1The probe and gene names corresponding to genes with FoxO1 TFBS are displayed in bold. The probes that do not reach FDR-level of significance when the 3 samples with RIN<6 are dropped from the differential expression analysis are highlighted in red. 2The p-values of the genes that had at least one probe with nominal significance (p<0.05) in the Zhang et al. study are displayed in bold.(XLSX)  Click here for additional data file

Genes (656): ITPRIPL2 PGP ANO6 PRKX CCDC102A DERL1 KIAA0319L AGFG2 CCDC85C TRAPPC1 GCC1 PSAT1 ALDH2 TTC19 ACBD7 RBM15B HSCB RAB13 ARHGAP6 SNX7 PDGFC PON2 SMAP2 FAM131A NETO1 PLPP1 TAB2 SBF2 NOL6 MS4A6A CALM1 RP2 GTF3C6 LGALS1 KRCC1 PAK4 WEE1 ITGAE PLEKHF2 TLR7 ITGB5 KIAA2013 L3HYPDH MBD2 RPP30 SASH1 BET1 UXT PSPH C6orf52 KLHL1 PDS5B RNPS1 MTHFD2 MTCP1 CDV3 ST8SIA5 SOX6 IFNGR1 GAS7 JAK2 PDIA6 RANBP3L ARHGEF11 REEP3 RPS28 NTM PIANP ZC2HC1C ANAPC16 ATP1A2 RNMT HEPH MAP1LC3A PPP1R3B STOX1 ZCRB1 RBM7 AGK DYNLT1 PAG1 SKP1 RPSA KRT10 EGFR ERP44 DDX42 SGCB NUP37 SFRP2 HID1 SH3BGR PREP FOXN3 TCAIM FBXL3 LRMDA OGFRL1 SEMA6C GNA13 NUP88 CRIPT TFEC SEC11A ITGB8 CHST11 UBTD2 GIGYF2 FAM76A SLC16A9 EGLN1 TUBB AFG2B SLC35F2 GM2A SMAD4 ADAM19 COPZ1 RPH3A GNAI3 JMJD6 CNTNAP2 ADORA3 MAP3K9 ERCC4 DERL2 RAB9A HADHB SNX31 DHX15 CHRD ZNF112 ZSCAN29 SOX2 GPN3 WDR26 TMEM38A SAMD12 LGR4 NDP CCDC107 ZIC1 ZNF2 RBM39 MLYCD CD47 RAD21 NUCB2 RNF139 PTPN13 XPNPEP3 SLC67A1 ATP11C AMMECR1L LHFPL2 CTNNB1 RPS19 GNAZ EIF4G3 C8orf76 VMA21 SRCIN1 CAPRIN1 DOCK7 GSTM4 E2F4 RPL13A SLC66A2 COL8A2 MPLKIP CD302 TPD52L1 NANOS1 CAMTA1 DIPK1B SAMD4A PPARA E2F6 YAP1 ST3GAL3 HNRNPF ZFAND6 VPS37C CHMP7 ISOC1 PPME1 ATF1 SCAF11 NAB2 NOTCH2 TMEM47 GRIPAP1 SLC9D1 SMOX KIFC2 NLGN2 NOVA1 FKBP7 SGMS1 PPM1D PAX4 GLS CDKAL1 TM9SF3 RAB32 MBD5 METTL9 IQUB HMGN3 TAF12 NSMCE4A FAM168A DCLRE1C MYC NUFIP2 TMEM218 GLIS3 SYT1 CGGBP1 SHD TREM2 ZFX NFIC RPL30 PRPF38B ETFRF1 CPNE3 KTN1 NRSN2 DOCK8 PLXDC2 NXT2 MLKL ZC3H12C CDKL3 ARID2 TM9SF4 CFAP96 PEPD HDLBP THAP2 EPB41L1 ATP6V0E1 PPIC GOSR2 ATG10 CBFB SAP130 RPL7 WAPL ATAT1 MYG1 SREBF2 FUNDC2 SMNDC1 FGF13 EIF1AY GHR SDC2 RNF138 NECAB3 PTPN21 GOLM1 PDE4DIP LIN7B FXR1 BTNL8 ZFP82 ZFYVE28 METTL18 SNX11 CKLF RRAGC TWF1 RHBDD1 C12orf75 CRB1 CKS1B DTWD1 TPT1 CYBRD1 FGF2 TEFM NCAM2 COPS9 BCL2 NHLRC2 BAIAP2L2 HADH ARHGAP15 IKZF5 SCN8A MARCHF3 CAPN2 ZFP36L1 ZNF616 SIRT1 STRBP LYAR KPNA6 IQCK HAUS1 R3HDM2 STX5 FZD7 APBB3 AEN HCFC2 DIRAS1 ALDH1B1 ZNF407 FOXJ1 SH3GLB1 ABCA1 BMPR1A NFE2L2 ZNF713 NFKBIA MFSD1 CD63 PVALB SLC7A8 ABHD16B ENAH S100PBP ADCY7 AHCYL2 GBP6 SSC4D ZNF438 NR2E1 EZR HGF SCN3A LAMP2 LYSMD3 ZFYVE26 TAF4 RPL37A SEC24B ABL2 NEDD4 YBX2 HBP1 KCNAB2 TP53RK NADK2 CORT PAICS RPL34 PEX12 C3orf18 CMTM6 RCBTB2 ZNF618 ETS2 LRRC42 CSNK2A1 GNAO1 MEX3C ADGRA3 GTF2E2 PRDM2 KLHL23 DTNA ARHGEF26 LAPTM4A ABR RFX4 RAB4A YIPF6 SMAD2 PNPLA4 POLR2J2 EIF3L ATXN7L3B ZNF562 RPL27 DIS3L2 SPTSSA PRKD3 GKAP1 USPL1 PHPT1 CALCOCO1 GEM HEATR5A SON SCN1B DECR1 ADD3 TMEM100 DHRS4 MSI2 KSR1 NXT1 WDFY3 CD86 SKA2 NUDT5 PIM2 PARD3 MMAA DHRS9 NEDD8 C1orf56 PSIP1 ERLIN1 NF1 SYNC RBM17 H3-3A SULT1A4 GNB4 DHRS11 CYP2E1 ANKRD24 DEK CD58 EIF2S2 TMED5 BLOC1S5 PIGF CORO2B ABHD3 ABTB1 AGPS GATM NSL1 MRPS26 RPS29 CDK11A NRN1 UHRF1 RPS10 RIPK2 GOLM2 NRXN3 SELENOK KDSR PLAGL2 FKBP5 ZCCHC10 REPIN1 GOLGA2 QSER1 HEBP1 PPP3CA OPHN1 FZD8 RPP25 DNAI4 ZBED8 RORA PTAR1 RPS27 RUFY1 SYNCRIP PHF21A ZBTB8A ZNF875 BICD2 RNF216 RPL7A DPY19L4 ANKRD49 SLC1A3 DPYD ARHGEF6 RAPH1 MAPRE1 FZD1 CASP7 VIPR1 FOXO1 CDKN2AIP SLC41A1 EYA2 RPL13 BRINP2 C5orf58 ACTB NECTIN2 RASSF8 TOR1AIP2 HNRNPH3 MID1 HNRNPA2B1 SETDB2 ACSS3 INPPL1 ATP2A2 PHF10 DEF8 CPNE9 DDX3Y RGS4 ZNF706 TOR1AIP1 MINDY2 MCUR1 BACH1 CIAPIN1 EIF3J CDC26 SYS1 MYBPC1 LYRM4 KHNYN HR CETN3 PTPRD PARP1 TMEFF2 F7 F5 NTNG1 PEX5L UTP25 OSGIN2 H3C6 CACNG3 RAP1A PHAX UQCRQ MDH2 LATS2 MAP9 ITGAV SOAT1 REV1 SNRPG ZNF613 POP5 TMEM178A WDR45B MARCHF5 VIPAS39 LPIN2 MED10 STAU2 PDGFRL NUP62 PEX11B PBRM1 CLTB C3AR1 BDH2 LCP1 NEBL CKMT1B CTSS CCDC117 ERLIN2 BCL2A1 P3H2 RPL18 NELFCD FUT4 PSMD10 TMT1A INTS12 ADH5 PCNA AGPAT5 PDE4A GABRQ IDH3A SCN9A SELENOF APLP2 ARL6IP6 PGM2 CALM3 TRAM1 H3C1 RIT1 PCLO TWSG1 SEC22B ATG13 STK32A PPP1CC GPCPD1 SLC27A1 CAPN8 CLDN23 UBR4 CA8 DDAH2 FAM117A IRF2BP2 CCND2 THRAP3 RSRP1 TBL1XR1 SLC25A48 RELL2 SENP6 ABHD5 TGFBR1 FNDC3B DUSP16 INA B3GNT5 RAB23 ELAVL1 ADD2 PRDX1 AHNAK2 PPP1R37 AHI1 NRGN NAT10 MYL12A PRXL2C AQP4 ZDHHC2 SLITRK1 CREM TFAM NACA ELP4 NCK1 PRICKLE1 RESF1 MAB21L1 PRDX4 MCMBP SULT1A2 SRP9 CD59 CREBBP MAPDA DIAPH2 MRPL2 EIF1 HPS3 BMS1 LCA5 NUDT9 CFAP418 CHSY1 ELMO1 CRY2 LPIN1 LYSMD1 FAM219A EPB42 RPS3A BUB3 KANSL1L ARMC3 SNAPC1 SDHAF1 MTHFS
Column: pgen.1002794.s006.xlsx-Sheet1-Gene_symbol_Expressed_sequence
Caption: samples [9]. The obtained FDR-significant results, consisting of 912 mRNA probes, are displayed in **Table S5**  Agilent microarray FDR-significant probes after removal of low RIN samples. 1The probe and gene names corresponding to genes with FoxO1 TFBS are displayed in bold.(XLSX)  Click here for additional data file

Paper: PMC3386245
